Source: Rummagene, which extracts columns of genes from supplementary tables. Genes are given as human symbols even where the study used another organism, and not in the table's order.

Genes (1255): TAF1L, PTPRE, FRG1, INO80B, SRSF6, H1-4, ANKRD24, RBBP6, FKBP15, TOP3B, NRGN, PGRMC2, EPS15L1, EIF3J, RBM14, MOG, SNRNP70, ZCCHC10, REC8, HSPA2, PIK3AP1, GPHN, EAF1, MYL6B, EXOC8, MARK1, RREB1, PPP1R12A, RDX, SSRP1, MAK16, ATRIP, STRN4, POLR1A, EXOSC6, SNRPD1, AP3B1, YTHDC1, LRRK1, CCAR1, PPP1R12C, RRP12, SLC1A3, CHTOP, TRIM44, MEX3C, NAP1L1, KIAA1614, POU4F1, DDB1, SPTBN4, NPM1, MINK1, TERF2IP, PEG10, PITX3, TRIM56, BMS1, PRNP, RBL2, TERF2, CNBP, MYEF2, KTN1, SMARCA5, BCAN, COPS6, SRSF5, CHAMP1, TOP1, FAM110B, GTF2E1, MAP3K9, WASF1, GARS1, RPLP2, ZBTB1, RAD23B, NKAP, ZNF598, POU2F1, IQSEC3, NACC1, LARP7, EPHA8, MAP3K14, YTHDC2, HNRNPH2, TBC1D17, TBP, RPL14, SNAI1, ANK2, SMG7, HMGA1, RBM15B, CIRBP, RPL4, BASP1, DDX17, ALMS1, CEP78, RANGAP1, SNRPC, PHACTR1, CREBBP, SYT5, LATS1, EWSR1, DHX9, HTT, HNRNPDL, CACNA1G, BAZ2A, BRD4, FTCD, FGF10, TENT4B, ACP4, PAK3, ENTPD2, DDX3X, ALG13, SMARCA4, MBD3, PTPRZ1, MYBBP1A, GAP43, KIF1A, CALR, LZTS2, EIF3A, PHC2, SRSF11, RANBP9, HNRNPR, MYCBP2, SCAPER, LARP1B, HSPA1A, PABPC3, MAP2, FAM193B, INSR, HSPA1B, TSLIG3B, MST1R, DDX46, SH2B1, CDH2, MFAP1, TNRC6A, CLK2, PABPN1, RAP1GAP2, AKIRIN2, ARHGAP35, WDR43, CSF1R, SPATS2, ITSN1, PRRC2A, KIAA1217, GLRX3, PLXNA1, PCM1, HMGB1, SMC4, UBAP2, G3BP1, MAST3, INCENP, IGSF8, PWP2, CEP162, PLK1, HSPB7, MPLKIP, DBN1, GAL, ZNF462, PABPC4, MAP1A, CDC25B, PSPC1, DSP, MCU, TUBB, DYRK1A, LRRC24, POM121, KIF1B, NOP53, ASCC2, MAP7D1, UPF3A, TRIM41, CELF2, NUCLEOLIN, HMGB2, NAP1L5, H1-5, GTF2F1, LMNB2, ANXA11, TUBB8, MINPP1, RRP36, JARID2, LRP1, KDM6A, TTLL3, SFPQ, FUBP3, UTP3, EIF3F, ESYT3, BCL11A, NOM1, NTNG2, SRPK1, NRG2, PIN4, DHX57, CAP1, SETD1A, DGKZ, RIMBP3, ZFC3H1, SP1, CKAP4, BRSK1, DLGAP1, NOC2L, DPP6, SRSF3, TRIO, HELZ, FUBP1, DROSHA, C1QC, RNPS1, MAML1, UPF2, NOC3L, PSMD2, DNAJC8, MARCKSL1, FOSL1, DST, ADGRL1, EIF4H, CHD7, LARP1, ITPKA, LTK, HNRNPD, MARK2, LRRCC1, HNRNPL, GIGYF1, LSM4, HNRNPUL1, TOMM70, CHD5, H1-7, RIMS1, MBNL2, WASF2, KAZN, MYO6, TUBB4A, BRAF, TLE3, NCAN, COL9A2, THAP1, ESF1, CPSF1, ATXN2, N4BP2, NLGN2, TOPORS, CBX4, SYNGAP1, CRTAC1, DHX37, FNDC3B, CRIM1, TRMT1L, QPRT, ZNF638, RBM23, TNXB, TCERG1, SMARCD2, PELP1, CBLL1, SLC12A2, PLEKHA6, SRRM2, GRM2, SH3PXD2A, PAWR, PAF1, JMJD6, AKAP17A, ETNK1, ALYREF, NRXN3, RBM12, MAP3K4, SMARCA2, DNTTIP2, C19orf53, ABL2, MAP3K11, PTCRA, PRKCG, DDIT4, MACROH2A1, FXR2, FMNL2, SORBS1, DEK, AHDC1, WASL, MSI1, LMTK1, TACC2, SNX27, SF3B2, DDX42, COIL, CCDC85C, MLH1, PNISR, SHANK3, PTPN21, ATMIN, TNPO1, PPM1G, UTP25, KCTD12, SEC31A, TMEM245, LONP1, CHEK2, HNRNPA1, CASKIN1, CPEB4, EPHB3, ALKBH5, NT5C2, LSM14A, EVL, TAF15, HNRNPA0, H1-10, CDK11B, SYNCRIP, DICER1, CABIN1, SYNJ2, PEX1, PTBP1, PPP1R18, RPS6KA5, R3HDM2, CENPB, PIAS4, FAM9B, LYAR, PLCB1, ANP32B, HECW1, DLGAP4, DCLK2, YTHDF3, ZHX1, SEPTIN11, KIF3B, TUBB4B, AK7, CPEB2, AMER2, RILPL1, STK3, CDC42BPB, EIF3H, CHMP4B, DDX50, PSMD1, RBM25, GOLGA7B, MTCH1, GPRC5B, SYN1, ZNF106, BEGAIN, FIP1L1, FAM171A1, PHLDB1, ARHGAP26, SART3, DSG1, RBM47, PLCD1, UNC13A, ERC2, CNTNAP1, NPM3, PCLO, DYNC1I1, ADAM23, SAFB2, TRIM71, NKAPD1, KRI1, BRF1, VAT1, CTNND1, FKBP8, CDK19, SHISA7, GIPC1, SORBS2, AP2A2, KDM5A, ATXN2L, ANK3, SS18L1, IPO8, DBP, PAN3, WNK4, PNMA1, TAOK1, IQSEC1, CLK3, PCED1A, NKAPL, ZFP36, AP2A1, INF2, NFYA, COMT, RNPEPL1, AKAP13, RMDN3, SCRIB, CNTROB, STK39, CST1, SRSF4, KHDRBS1, BRD7, TP53BP1, SUN2, LIN7A, MEX3D, LMTK3, EPB41L3, FMNL3, WDR33, STIP1, FASTK, SNX9, FGFRL1, PRKCSH, PSD, CASC3, LRRC59, MAP1B, SRSF2, GZF1, PDGFRA, CBX1, SMARCA1, MAGED1, PJA1, DHX30, EPB41L2, HABP4, TARDBP, EFHD2, SRP14, EP300, CEBPA, RAD21, SNTB1, YTHDF1, MYH7B, RPL23A, FAM9A, C3, SETD1B, CDK12, H1-0, JUN, EDC4, PACS1, TGFBR1, FAM120C, CTNND2, PUM1, KRT17, UBAP2L, POLE3, RPS2, ZNF335, ARHGEF10, DHX15, SP100, SYNE1, IPO7, DHX29, PTPN23, DHX36, ELN, MRC2, ITSN2, ZNF622, SOX3, NAB2, NBR1, CYC1, MAML2, NELFE, ZFP36L1, TRIM28, TNKS, RALY, TAOK2, PIK3R2, LAS1L, CRB3, PITX2, TSLIG3A, SHANK2, GNL2, CEP350, SNPH, G3BP2, COPZ2, TSC22D4, AKAP9, UTP18, PURB, CDK13, NOP56, KLF4, CPEB3, DONSON, PRMT6, NRG1, CCSAP, PICK1, PPP1R12B, SHANK1, SET, LATS2, SCYL1, FEZ1, YAF2, PCSK6, SIK2, DDX10, KDM2A, UBQLN2, RNF20, ADGRB1, GLG1, PPP1R3F, ANKRD54, RNF34, ZCRB1, ABI1, LUC7L, AKAP8L, CARM1, TOMM40, SRP72, ULK2, DAB2IP, GSE1, RNF111, CCDC34, PIAS1, HNRNPH3, CHD4, SLK, NAP1L4, EIF5, SMYD5, DAAM1, MAP4K3, REPS2, NOAZFP, FGFR1, PIAS2, LUC7L2, CALR3, LBR, KDM7A, RBM42, CEBPB, PTPRN2, METAP2, FBRSL1, YIPF3, DDX24, NOLC1, H1-1, PRM1, RBPMS2, SRP68, DOCK5, EPRS1, ICAM5, FGG, RBM15, TGS1, TAP1, EPPK1, PTPN5, DLAT, PES1, CSPP1, PI4K2A, PTBP2, RSRP1, NUP98, CHERP, DLGAP3, AGAP2, SPTBN2, PSMA8, PANO1, EIF4G1, DKC1, SRI, APC, JMJD1C, ACIN1, SYT1, PLK4, BLM, ADGRL3, SLX9, DVL2, PTPRC, RBM19, AFDN, DDX3Y, MACF1, KIAA0586, SNRPB, CDKN2AIP, ELOA2, YTHDF2, CCNL1, ATG3, DMKN, VPS53, PSMC1, MAP4K4, NPM2, SF3A3, FTSJ3, FAM133B, PTK7, NOTCH1, CDV3, PPM1J, DEDD2, THRAP3, AFF2, ZBTB4, CSTF2T, XRCC1, SF3A1, GRIN2D, COL1A1, R3HDM1, DAXX, PIP4K2A, ICE1, WNK1, CELF1, CTNNBL1, NEFL, HP1BP3, MCM3AP, GRM5, PDE4C, RPS6KA2, CEP152, CLIP3, U2AF2, MARCKS, HINFP, ZBTB45, ZC3H18, RGCC, SF3A2, SPAST, PSMA4, EIF4E, PPP1R9B, IQSEC2, RBM39, MSI2, PKN1, NOL10, MAGI1, ZCCHC3, FNIP1, SSH1, ZMYND8, AXIN1, AKT1S1, PPP4R2, KMT2A, PRDX4, SRRT, TOE1, MRE11, PALLD, STRN, FMN2, CCNB1, EAF2, NOA1, ILF3, UBXN4, HGS, TTC14, PRRC2B, EIF5B, IPO4, SURF6, RPL10A, PPP1R10, TNIK, CAMKV, EFTUD2, PDE4A, POM121C, MTCL3, RBFOX3, MAGED2, ZC3H6, LEMD3, MRPS15, MTERF3, GSK3A, DOCK3, TRRAP, NUMA1, VGF, CHD3, CCDC85B, PROCA1, DMTN, KIAA1549, PEF1, POLR1F, UPF3B, AKAP8, LIMCH1, MADD, MTMR10, PPM1E, PRPH, U2SURP, B3GAT3, RB1, PKD1, TOP2B, SRSF10, IRGQ, RPLP0, MAP1S, HNRNPA1L2, TRPM3, NUFIP2, GTF2E2, EEA1, SRRM1, MTOR, ANXA7, PML, HNRNPA2B1, NOP58, NUMBL, WDR3, STUM, DAAM2, PNRC1, PALM2AKAP2, BICC1, EIF3C, GNL1, DNMT1, LOC102724594, RBM17, PPRC1, TMEM131, PSMD4, ACAP1, RPA1, ATP2B1, TENT4A, DDX18, CPSF7, SCFD1, AEBP2, RSRC1, CCNT1, MEX3B, CHD1, FYRD1, SMAD1, WTIP, YEATS2, ZNF207, RPS25, RIN1, PPP1R11, MED1, PLK3, PTPRF, NFASC, RTN4, RBM28, STK11IP, KAT6A, DLST, SUB1, TACC3, SSTR3, LRRC47, UBE3C, HSPD1, SMAD6, TPR, DCAF5, CACUL1, PRPF31, VASP, AHI1, PLA2R1, NCBP1, SRSF1, WT1, SNAP91, KMT5A, PPAN, ZNF302, DZIP3, FZD2, KRT10, NEURL4, ZC3H7B, WRN, PDE3A, TNRC6C, SOS1, CSNK1A1L, EPHB2, NOVA2, EVI5, DAZAP1, RELCH, GATA1, CCNF, APP, NEDD9, MYO18A, TTF1, CLASP1, FAM76B, BCORL1, BAG4, VCL, HERC2, CDKN2A, KIF5C, TUBB3, FAM50A, SIRT1, WBP4, AP3B2, CRAMP1, MEX3A, RAB11FIP3, SUPT16H, GRWD1, GAR1, LMTK2, RNASET2, ABI2, SRSF7, RNF213, MDN1, RBMS1, SH3BP1, HSPA8, MPHOSPH10, FBL, HNRNPAB, NEFM, TTN, GARRE1, PPIG, RYR2, KRT7, ZCCHC14, DNAJC11, GLS, CLIP2, SMN1, RPH3A, RBM8A, CROCC, IFFO2, AFG3L2, PANK1, CENPF, DDX41, ANKHD1, DDX51, ZFYVE26, RPL17, RBM4, HDAC1, GSDMA, KMT2E, NT5C1B, DHX33, TP53, SYN3, CWC22, VCPIP1, BAZ1B, TERF1, CC2D1A, LUC7L3, PRRC2C, CCAR2, MYH14, C2orf72, TYRO3, TWIST1, TRA2B, SNAPC4, SCAF11, PBXIP1, SON, KHSRP, ATOH8, PABPC1, TAF1, FXR1, CADPS, NOL3, ABCF1, PSMA7, MTDH, NONO, LILRB1, BMP2K, YLPM1, SYNJ1, SGIP1, DOCK1, MAPRE2, EIF4G3, PDGFRB, GABBR2, FRYL, ZCCHC17, ZCCHC2, MBNL1, SOCS1, PDCD6, RRP9, ALPP, DNAJC21, ZFP36L2, SORT1, NUP153, ZFR, LMNB1, SRSF8, KDM3B, CHMP3, CCDC124, SIN3A, PPP2R5D, YBX1, MAML3, ARIH1, WASF3, PCDH1, ECPAS, RAB21, HAP1, RING1, FBXW7, YBX3, DIP2B, PHLDA1, FANCI, STYXL1, KRT8, H1-2, NUP50, POU4F2, ANP32E, DMWD, PSMD3, RBFOX2, EIF2AK3, CNOT10, ACVRL1, HNRNPK, H1-3, MAP3K6, MTMR7, BCLAF1, POLR2A, KCTD8, ATP4A, PLCB2, CBX2, CRACDL, GOLGA2, PUM2, DZIP1, BOP1, PDIA2, SRSF12, AP3D1, PLXNB3, SHTN1, CAP2, RCOR3, SRPK2, CNOT11, VCP, WBP2, MAP4K1, NEO1, TSKS, RBM26, RBMX, NFAT5, PLCD3, PURA, SATB1, PRR7, A2M, PHF2, GIGYF2, PTPRT, CASP8AP2, YY1, RTN3, PPME1, UBTF, TSC1, CTDP1, PI4KA, DYNC1LI1, PRKD2, SLC25A1, SFXN5, SPTY2D1, KDM1A, CCNL2, DVL3, CACNA2D2, CTTNBP2NL, PPP6R1, NOL8, EIF4B, CSN1S1, PSME1, EGFR, NSD3, RPL19, ESYT1, KIF3A, CHAF1A, SNTB2, ATRX, CUL4B, GNAS, FBXO41, ATAD2, DDRGK1, DDX6, PXYLP1, SMARCD1, SF1, CSNK1A1, PRRT1, RAPH1, GTF3C2, CLK1, ATP5F1D, RBM27, SYMPK, EPO, CTSC, FAM193A, ILF2, XIRP1, LSM11, FZD8, HNRNPA3, SAFB, EIF3D, FMNL1, NCBP3, PRKD1, KIAA0232, ANG, VPS51, BCCIP, MAP3K10, HNRNPH1, SOX9, TSR1, CHIA, RBM4B, PLEC, GSN, ADRM1, DDX55, AAK1, ZMYM2, HELZ2, NEFH, MAP3K21, ST7, ZFHX3, ERC1, WBP11, DGKI, MYH1, KRT1, EIF2B4, SERPINH1, HDAC9, CAPRIN1, PUF60, U2AF1, BAG3, PTPN1, TCOF1, MTSS2, WTAP, CDCA8, PPP3CB, UQCRHL, ADARB2, CNOT1, LIG1, C1orf35, CAND1, USP11, SYN2, ARL6IP4, CELF3, UPF1, SPCS2, CCDC116, SENP3, TNRC6B, NOP2, ANKRD26, MEOX2, TMA7, RRBP1, HMGB3, INPP5E, PQBP1, KIF21A, ZMAT2, CAPNS1, FLII, SERBP1, CNOT3, RBM10, HSP90AA1, DISC1, FMR1, RPS6KB2, HNRNPU, ZNF326, SUPT6H, LETM1, MMP14, DHX8, EGF, PRP4K, ELFN2, WIPF2, HSP90AB1, FIGN, SH3BP5, NRBP1, ANKRD17, FUS, BSN, RNF214, SLTM, PEX11B, GRSF1, USP9X, KRT3, ZNF503, CPSF2, PWP1, NCKIPSD, KRT6A, RC3H2, ZGPAT, MTHFD1L, DYNC1I2, AATF, NUP210L, MOGS, MAGI2, KSR1, DCP1B, NPEPPS, VEGFB, SLC4A4, MAP6, L1TD1, LZTS3, PNMA2, CPSF6, SNRPN, PTMS, DUSP9, IK, DDX23, UBR4, CEP164, TLN2
Column: mmc2.xlsx-Low_Complexity_regions-prot
Caption: Supplementary data 2

Genes (53): RBMX, THRAP3, MKI67, SRRM1, NUSAP1, ZNF207, MAPT, MAML3, SAFB, BCLAF1, TNRC6B, RAB34, MDC1, NBDY, PPIG, PYM1, SFPQ, TAF15, PNISR, HAX1, SS18L1, HABP4, SNRNP70, CPSF6, PANO1, SRSF4, TNRC6A, CBLL1, BRD4, SAFB2, ARL6IP4, UBAP2L, MAML2, YTHDC1, CASC3, SOX9, ATXN2, NOLC1, NSRP1, SURF6, FUS, PQBP1, TCOF1, TP53BP1, FAM9A, MAML1, PNRC2, POLR1G, INO80B, EAF1, EWSR1, ATXN2L, SRRM2
Column: mmc1.docx-0-Gene
Caption: Supplementary data 1

Paper: PMC8318826
